Paper: PMC5677561
Source: Rummagene, which extracts columns of genes from supplementary tables. Genes are given as human symbols even where the study used another organism, and not in the table's order.

Column: v1.xml-Table_1-Gene
Genes (12): FZD4, GRB10, THSD7A, HMOX1, NOS3, ITGB3, NRP2, MYOF, EP300, FYN, KLF2, RGS5
